Source: Rummagene, which extracts columns of genes from supplementary tables. Genes are given as human symbols even where the study used another organism, and not in the table's order.

Genes (7): GPM6A SLC16A9 THBS2 S100A9 BEX2 SCARA5 CXCL16
Column: Table_6.docx-0-genes
Caption: 5. Furthermore, the RF algorithm identified eight genes as significant biomarkers (Figure 5B and **Supplementary Table 6**)  Click here for additional data file

Genes (5): GPM6A S100A9 BEX2 SCARA5 CXCL16
Column: Table_9.docx-0-Genes; fcvm-09-913776.nxml--Genes; fcvm-09-913776.nxml--Unnamed_0
Caption: BEX2 had no significant correlation with immune cells. The above results are shown in **Supplementary Table 9**  Click here for additional data file

Genes (71): CD52 COCH TNC ITM2A PPBP COL11A1 TMEM158 AKAP19 STEAP1 WIF1 TREM1 MEIS2 GPM6A COL4A4 SCN7A OLFML2B SLC16A9 FHL2 S100A9 FBP1 XKR4 THY1 CHST9 GMFG CTSG IBSP MMP9 VWF CTNNAL1 C5AR1 SPP1 PLAU PABPC4L TDO2 SCARA5 SCG2 FN1 CAB39L VCAM1 LUM ALDH2 CTSB COL5A2 CTHRC1 WNK3 NEURL2 IGSF10 BEX2 CXCL12 CCL19 RAC2 MMP12 C16orf54 THEMIS2 THBS2 LAPTM5 ATP1A2 CD93 S100A8 MAOA PLPP3 PLTP HCK CXCL16 ATP1B1 PLAUR SLAMF8 ANGPTL7 CXCL5 F10 FCER1G
Column: Table_1.docx-0-Genes
Caption: compared to the normal samples (| log2 FC| > 0.585 and P < 0.05) (**Supplementary Table 1**)  Click here for additional data file

Genes (22): COL4A4 PLPP3 CXCL16 CCL19 MMP12 ITM2A S100A9 LUM GPM6A IGSF10 BEX2 SCG2 PPBP WIF1 CD93 PLTP FHL2 OLFML2B FN1 SCARA5 ATP1A2 AKAP19
Column: Table_5.docx-0-genes
Caption: was used to identify 22 genes as relevant biomarkers for DEGs (Figure 5A and **Supplementary Table 5**)  Click here for additional data file

Paper: PMC9751025
